Paper: PMC9713698
Gene lists read by software from the paper's tables and supplementary files (Rummagene). Names were converted to human gene symbols, whatever the organism studied; row order is not kept.

Column: Table2.xlsx-Supplymental_table2-mRNA_differ-Unnamed_0
Caption: Click here for additional data file
Genes (502): NDUFB7 COA1 C12orf57 ATP5MG KLHL3 SLC1A3 UCHL1 NME1 ITPKB ZNF25 DUSP8 RHEB ATP5MJ TMBIM1 FAT3 CUX1 LRRC8A IRF9 MCEE PIAS4 CDKN1A ZMIZ1 RAPGEF6 DPM1 EEF1B2 RRAGD MICOS13 CRYM MORF4L2 UQCC2 GSTO1 AMN1 UQCRB POU2F1 APOE SLIRP DEPP1 ATP5PO HPRT1 THYN1 UQCRQ TGFBR3 SVBP MDP1 HACL1 FAM167A CSRNP1 MRPS21 SOX2 LPP COX11 LDLR TMEM126B OLIG2 SMIM11 SOX9 ATP6V0B MRPL36 GFAP FAM222A MYH10 MALSU1 FAM107A SUCLA2 SRSF7 IFITM1 GLO1 C1QBP PSMB3 RAN RPAIN SLC16A3 CHD9 ENSA COL4A1 MAL2 DGCR2 TOMM5 MRPL34 PRSS3 MT1A ADGRG1 PSMD14 POLR2A ATP1B2 CBLB CMSS1 TMEM160 LYRM2 ICA1L MBD4 RERGL BRK1 BZW2 TAOK1 CNIH1 UPF1 HIKESHI GON7 MBOAT7 BBX EIF2AK2 NME5 GABRB1 PSMA6 NDUFAB1 NFIA CYCS SUN2 CLASP2 MYH9 TTC9B HSBP1 TRRAP ISCA1 GADD45B MOB4 METTL5 ATP5MC1 RAD54L2 LIFR CLASP1 SDHAF4 GLRX3 MRPL22 ARPC3 COX7A2 GLRX SEMA6A S1PR1 PDK4 PLIN3 EXPH5 GUK1 ATP5F1E TENM4 ZNF223 RPL26 GABARAPL2 TXNDC9 STX8 CHD8 UQCRC2 USP49 COX14 NOS1AP TCF4 BEX5 TNFRSF1A HAUS2 SPOCK1 SCO2 TXNIP JUN CHST3 MRPS23 DCTPP1 PSMB7 CADM1 THOC7 DUSP19 RPL10A BICRAL LAMP1 RPL21 MFSD11 CRISPLD2 PTCHD1 SCHIP1 PSMA5 MRPL14 FAM216A ALKBH7 RALB GSTT1 COX5B RWDD1 SNURF DENND1B ZNF738 PIP4K2B HSPB1 C1orf53 TMEM126A CYP27A1 S100A8 ALPP GLRB MEAF6 ORM1 DCP2 APOD PLK5 ANKRD30B GARIN5A ZSWIM6 GLG1 CHMP5 DMAC1 ZBTB40 SNX10 GSTA4 ACSBG1 SNCA SLC16A9 PEG3 TIPARP COX19 CD93 NHP2 ZBTB20 REX1BD NAA38 NDUFA1 NDUFB6 MRPL45 TPP1 LAMC1 MPC2 HLA-A SEZ6 EBNA1BP2 GNS RBM15 COX17 AEBP1 MZT1 HACD4 ZDHHC14 FAM3C KHSRP FAM107B EIF2AK4 AGO2 GGH CEBPD DNAJC19 BEX4 UQCRFS1 ATP5PB LCOR DDIT4 NLGN1 ATP6V1G2 RIPPLY2 TXNDC17 JPT1 MDH1 HSPA1B SDC4 TRMT112 ABCA1 IAH1 GTF2H5 NSA2 BSN RAB33A YAE1 NPM2 PRDX5 MRPL46 CLTA COPS4 NDUFB9 CNTN2 CELSR3 PPIAL4A COX7A1 SSBP1 HPF1 VWF ZNF148 PTS CHCHD6 VIP APOLD1 NDUFA2 LTAP1 ANAPC15 ADM SEC16A BLZF1 SNAPC5 TUBB2B BORCS7 RPA3 SMIM8 HINT1 RNF144A CMC1 HEY2 RABEPK ACKR1 DPP9 MSN CHSY1 PYDC1 MRPL13 COX6C CACNA1A KRT222 MCTS1 MRPL54 IFT25 PRICKLE4 AP1S1 DNAJB1 SETBP1 FKBP1B TRAPPC2L PSMG1 IGF2R HIGD1A AHCYL1 NAXE RPL8 MT2A NDUFS4 FERRY3 HSD17B7 GJA1 PLOD1 TMEM14B NFIB NFU1 CD81 CIRBP SYNJ2BP RASL12 ATP5F1C NFKBIA NDRG1 SLC25A4 ATP5PF EMC4 SEC61A1 PPP2R3C P2RY12 PPIL1 CDC42EP4 EIF3K PCDH17 NUDT2 RASD1 RYR2 CCDC125 ARID5B COX5A GSKIP TMT1A SRSF3 ACTR10 TADA1 SRRM2 HSPA1A CDH2 OCIAD2 COXFA4 SIK3 NUBPL STOX2 LCMT1 CCNC TNPO3 BGN VPS29 LIN7B FMC1 PGAM1 SERPINE2 SLC8A2 SLC44A2 NDUFAF6 ZNF462 TUG1 ITGAE CHCHD1 COX6A1 LAMTOR4 PPP1R10 ROMO1 ATP5MK RPL34 HECW2 COPRS APOO MRPL20 RNF150 HELZ NTPCR PPP1R13B CORO2B CHST15 ZNF827 PPIH NDUFB2 BEX1 KAT6A AHDC1 SASH1 SKIC8 CADM3 ATP1A2 POP7 COX7B LMTK3 PIGX CRYAB CABIN1 SLC9A1 MGST3 C2orf69 TMEM14A TSNAX ELOC MAP3K5 JAM3 COMMD10 PMPCB TNFSF10 SCOC NDUFA7 TNS3 NDUFA13 EMP1 MRPS33 PNCK PSMA3 MRPL33 NDUFA12 COX7A2L TMEM183A YBX3 TCEAL7 CEP15 PARD6A MRPL48 LRRC32 ACP1 NDUFA11 IFITM2 GTF2A2 ZYG11B CHD1 LAGE3 GPR37L1 MED13L SUB1 KCNJ6 IFITM3 PRDX3 RAB5IF C1orf198 ZFAND1 EHD1 PAQR8 PPIA RBM14 NDUFB3 MRPS35 PRAG1 GOLT1B ATP5PD ZCCHC14 PHGDH SDHAF3 SLC5A8 CRKL PHF21A SOX8 MMADHC ZNF486 IL1RAPL1 RPS21 BTF3L4 SPOCK2 VCAN AUTS2 DYNLT2B SLC30A7 NDUFA9 YEATS4 KANSL1 HAGH TXN SIVA1 SORT1 NKIRAS1 GFOD1 PRKCB CA12 SPEN IDNK TNFRSF21 FEM1C NDUFB5 N4BP2 PSMA2 TAF9 ZNF786 PPP1R2 CCNQ
